Gene lists read by software from the paper's tables and supplementary files (Rummagene). Names were converted to human gene symbols, whatever the organism studied; row order is not kept.

Genes (50): ASXL1, ATRX, BCOR, BRAF, CBL, CBLB, CDKN2A, CREBBP, CUX1, DNMT3A, EP300, ETV6, EZH2, FBXW7, GATA2, GNAS, IDH1, IKZF1, JAK2, KDM5A, KDM6A, KIT, KMT2A, KMT2C, KMT2E, KRAS, MPL, MYC, NF1, NPM1, NRAS, PHF6, PRPF40B, PTEN, PTPN11, RAD21, RB1, RUNX1, SF1, SF3A1, SF3B1, SH2B3, SRSF2, STAG2, TET2, TP53, U2AF1, U2AF2, WT1, ZRSR2
Column: pcbi.1011299.s002.csv--Gene

Paper: PMC10880984
